Paper: PMC11347986
Gene lists read by software from the paper's tables and supplementary files (Rummagene). Names were converted to human gene symbols, whatever the organism studied; row order is not kept.

Column: CAM4-13-e70111-s001.docx-0-Primer
Genes (10): CLDN1 TRPC3 TRPV1 TRPM4 TRPC4 TRPC1 GAPDH CLDN3 CLDN5 TRPC5

Column: CAM4-13-e70111-s001.docx-1-Unnamed_0; CAM4-13-e70111-s001.docx-2-Unnamed_0
Genes (9): CLDN1 CLDN5 TRPC5 TRPC1 TRPC3 TRPV1 TRPC4 TRPM4 CLDN3
